Source: Rummagene, which extracts columns of genes from supplementary tables. Genes are given as human symbols even where the study used another organism, and not in the table's order.

Genes (915): PLAC9, PGPEP1, KLHL13, ARHGAP20, COL8A1, MIOX, TTC23, SPTSSA, APOH, IGSF10, AK4, RAP1GAP2, MRPL55, VSIG10, CATSPER2, KLHL17, ELOF1, KHDRBS2, TRIM63, ACTC1, SOX8, C21orf91, NR1H3, ZNF532, NUP210L, STAG3, FGFR3, TFPI2, KCNIP4, G0S2, INTS6L, C5orf15, WNT9B, SLC38A11, NR3C2, CLPS, LYVE1, SCARA5, MPZL3, ITGBL1, CPXM2, VIPR1, MX1, SLC25A45, ANO3, MRPL35, CRYBG2, MYO3A, TMEM215, TGFBR3, ULK3, ADARB2, DES, SEMA5B, SLC25A40, PLA2G2A, PTCHD4, MS4A2, SRGN, SALL2, ACKR2, DEDD2, SPATA6, LRRTM4, PID1, DSG1, SMLR1, COL14A1, PLPPR4, SI, MGP, CLEC4G, RAD51AP2, EGFL8, MT-ND4, ARHGEF19, SEC14L5, FGF2, MMP17, SNX31, MAP3K20, PLAC8, PAK4, RBM12, FAABTP, RNF17, TOX3, C1orf35, FBN1, S100A12, EFEMP1, TNIP3, PLPPR5, TMEM252, MSANTD3-TMEFF1, FRMD3, NTN5, SERPING1, GPR183, RAC3, SCN7A, MYL9, SLC29A2, FGF12, PLIN4, CNTN1, HBB, TRIM15, RNF150, ADAMTS5, KIF5C, GABRA6, CLVS2, C4BPB, TEX26, CPNE1, ST6GAL2, SPOCK2, SLC27A2, TMEM45B, PTPRR, CD109, GNG11, IFI6, CAPN6, FHIP1A, SEMA4F, MYH14, IGFBP4, KCNMA1, IFI44, MOB3B, SLC2A7, CHRNA3, ZFPM2, RXFP2, SLFNL1, PTGER3, XYLT1, FEZF1, MEOX1, ADAMTSL3, CFAP74, PDGFD, NSG2, IL11, MAMDC2, KERA, RET, TIMD4, DISP1, PAPPA, GMIP, PTX3, CDC42EP3, GABRB3, SATB2, ANGPTL1, SACS, COL12A1, HLF, MTURN, CPA1, CTDSP2, TCF7L2, DEF6, PRR11, HCRTR2, CAMK2A, MYOM1, RFC5, UBE2V1, ALS2CL, MAP1LC3B, CD19, SLC2A4, FCRL3, GPIHBP1, DRC12, MESP1, SSPN, PHACTR1, GRIA1, C4BPA, CHRM3, LGI2, MYEF2, TRIB2, NEXN, OLIG2, ZNF550, TIMP3, F3, RSAD2, LIN7A, THBS4, STK32B, SV2C, TNN, METTL21C, SLC32A1, CSF2RB, TNC, TLR1, CCDC122, MXD1, NRARP, GLI3, GSTT4, FOLR2, PLXDC2, S100Z, CHST10, SIX1, CYBRD1, NAA80, ZFP36L1, FMO1, GFRA1, CA5B, SCGN, RALGPS1, FAM193B, TNFRSF17, RNF152, CPEB2, FABP2, STMN4, KCNN3, HPGDS, RAB14, LRRC70, MGAM2, RAPGEFL1, GPRC5D, PYGM, PNLIPRP2, BANF2, GMFG, TMEM232, SLC7A10, CNR2, SRPX, DYRK2, NR1I2, PTGDS, QPCT, CDK19, ABCC9, JAGN1, SMIM2, CBLIF, KIAA0408, GNAL, PRKAG2, DNAAF11, RELN, CFAP126, MPL, ETV1, SVEP1, TAGLN, CX3CR1, KLB, NDST3, RAB23, IL36R, MEF2C, NLGN1, CAPN13, NLRP6, MSRA, SUCNR1, SYNM, CLIC4, MEIS1, GPR87, CEMIP, TPM1, GALNT13, TP53BP2, MR1, C1orf216, BAX, PRKG2, SPINK1, PLEKHA7, MMP3, TMEM205, CGNL1, TRPM6, KLHDC8B, CCDC40, ERC2, RSL24D1, ANKRD2, MIDEAS, GJA1, TNFAIP6, CNIH1, FERMT2, DNAJC17, DDR2, EFCAB8, NAA20, CACNA2D1, SMIM10L1, BCL2L11, RIMS1, GALNT9, IL17F, RHOA, CSF1R, ESPNL, CYP2F1, RBM24, GSN, MAX, CAVIN4, SLC22A23, TPM2, CDKN2B, DCBLD2, PGAP6, KLHDC7A, CPA5, TMEM100, AOC1, C12orf75, ISG20, CAV1, KDM2A, VPREB1, PRDM6, ADCY4, HSPA13, MYLK, ENPP1, NDRG2, PGM5, CHST9, MLF1, SHLD1, MT-CYB, NEMF, CAVIN1, KCNMB1, TSPOAP1, RNF187, EEF1AKMT1, ALPL, RGS18, PHLDB3, SERPINB10, UNC45B, PROCR, CPLX4, DNAJC15, FST, CCDC80, DEFB1, CRHR1, VNN2, C6orf132, PRSS55, CGA, MEDAG, BLK, SERPINB1, UGT8, KIF19, CINP, CIMIP7, MT-ND2, MCUB, GLT8D2, CCNL2, BACH2, HOXB6, AKAIN1, PAIP2B, CYP1B1, ABCA6, SERTAD2, TCERG1L, TAFA4, TMEM63C, ARHGDIG, B3GNT4, RYR3, TMPRSS2, FSTL5, RIBC2, OVOL2, PI15, VWA2, ARHGEF16, FOSB, WDR35, CPS1, NPAS2, PLB1, ADAM30, KIFC2, GTF3A, MADD, RHEX, BAIAP2L2, REEP1, GABRG1, FLNC, CFAP251, SLC27A3, HSF4, PTGS2, TSC22D3, CLIC5, PAPLN, SRL, TWIST2, PRSS23, CFAP100, C16orf89, SFRP2, SPEF1, PRAME, GABRG2, DNAJC5, FANCA, CILP, QRICH2, SCRN1, TRPA1, EBI3, ETV3L, PRLR, SLC30A3, MS4A1, EIF5A2, PAX5, MYBPC1, PBK, SLC16A8, ITIH5, ANGEL1, ZFP36L2, SGCB, DCST1, SFRP4, KCNS3, IRF8, SLC13A1, CCNP, ZNF436, TLL1, THY1, AREL1, FOXS1, MIER3, PKP1, NRIP3, BNIP5, C1QL3, IL5RA, ALAS2, FAM162B, ADGRD1, VIM, CYBB, ELFN2, LIMD2, PNPLA3, HERC5, RGS13, CWH43, AOC2, KLF6, UNC13B, AVPR1B, BNC2, KCNQ3, ACP3, HOXD3, ZNF648, DNAH8, TCP11L2, CXCL8, SGIP1, ADIPOQ, SPRY1, IFI30, SEMA3D, IP6K3, DPEP1, GPX2, S100A2, GP2, DDC, CAV2, GREM1, TMEM50B, PBLD, FN1, SYT1, VSTM2A, SLC9C1, GABRA2, GIPR, TTLL7, CNN1, GAPT, FANCE, COL26A1, FLRT2, TAGLN3, SELL, HRH4, CALCRL, SH3BGRL, EDN3, SORBS1, CPEB3, SERPINB2, THBS2, KISS1, ZSWIM6, CHST15, BEX3, MAPK4, GLRA2, PLEKHA6, SORBS2, NPFFR2, CFL2, CYP11A1, SEC16B, SHISA6, HAPLN4, PTH1R, CCL14, GCSAML, CFAP300, IGFBPL1, SLC26A3, DYNLT5, ATP2B3, ULBP1, GRIA4, ADAM23, XYLB, CTNND2, CHI3L1, SNX27, CMKLR2, CDYL2, CALD1, C19orf25, PTGDR2, CD209, AGTR1, PLN, NXPH3, CHRDL1, FRMD6, FGL2, SPARC, ISLR2, GJC2, MACC1, ID1, P4HTM, RIPK3, TFAP2A, MROH2B, ZPBP, CTSL, CCDC3, ZFTA, SHISA2, LOX, NOX5, ZNF683, PHEX, CCDC62, MBP, FCRLA, HDC, C2orf15, CCNG1, MT1A, SLC5A12, NRG2, IGFBP6, HMOX1, CHD5, PCOLCE2, GFPT2, GPX3, TMT1B, SRRM5, PPIC, PON1, GNAO1, ADGRG2, HTRA4, S100A9, TMEM47, SEMA3E, DPYSL3, INMT, CDH10, VAT1L, HIPK3, EPS8L2, SPHK1, NANOS1, ACTG2, LONRF3, OCA2, F13A1, SERPINF1, CRACDL, ENTPD8, NPR1, HOXA5, C14orf119, HSD17B6, SIMC1, TMEM98, EFNA5, PLVAP, TAS2R40, PTPRZ1, NTSR1, AKTIP, CAVIN2, CD1E, HYAL1, RHOJ, SDSL, SLC25A25, SMARCC1, MEIOB, NUP62, MSMB, SEZ6, SERPINB11, CYP7B1, SLC6A6, ERMN, SLIT2, SEC31B, FAM221A, NUPR1, ARL4A, MCTP1, OGN, HAS3, ZNF215, ALDOC, C5orf24, MYH11, TRARG1, ASTN2, CCL26, ABCB5, SLC44A2, FBLN2, ZIC1, CFAP97D1, EDDM3B, CLDN11, EXT1, PCOLCE, CARMIL1, SBSPON, ASPN, FOSL2, TRPM2, PPARGC1B, ZNF672, ATP2B4, FSTL1, CCR3, PARP15, MYRFL, GLRA3, CXCR4, CA3, LPL, SLC25A4, CORO2B, COLEC10, POPDC1, HOXD8, AMPD1, TRAM1L1, MAN1C1, AK6, DCN, PFN2, VEGFD, ANXA1, RASL12, CSMD3, MX2, RHOBTB3, CREB3L3, CGGBP1, LAMTOR5, ADCK5, EFCAB12, TSPAN2, TUFT1, TLR10, PCDHGA9, MAFG, LIPH, SDC2, MAPK15, PGA5, CHIC1, MYH8, TBX18, DAB1, SAR1A, C1QTNF1, TBC1D2, SYNPO2, CPO, CPA2, SLC23A1, MSRB3, RETN, CARD14, LPCAT2, SYT6, CAP2, SCD5, GDA, CIDEA, VSNL1, KIAA0586, SH3BGR, PLPP4, PDYN, TREM1, CCN3, MAF1, LRRC49, CREB5, HINT3, MRC1, LTF, LYZ, PTGIS, RSPO2, GPC5, CTHRC1, ADA, CDH2, HYCC2, LIPE, IL33R, ALOX5, STRA8, NOS1AP, NDE1, C4orf17, CA4, CDNF, INHBA, NOXA1, GARNL3, PPARG, HACD1, TMPRSS15, CYS1, EEF1A2, MFAP5, KLF9, OMD, KEL, C19orf12, HDGFL3, B3GALT5, IL22RA2, CRACD, SLC24A2, TUBA3D, QPRT, SLC1A7, WNT1, TMEM196, FLVCR2, ITM2A, PDZRN4, RETNLB, SULT4A1, ATG2A, RAB6A, PADI2, CTDSPL2, WNT8A, AMOTL1, SFTPD, SLC15A5, CADM1, MYO10, GPD1, MSN, PI16, RSPO3, CENPS, ALDH1A3, TANC1, MMP16, THBS3, TMEM179, MUSK, RAB8B, PDGFRL, CWC15, MAFA, ARHGAP26, SNCAIP, SFRP1, STIM1, TMPRSS4, TNNI1, CDH13, PTGFR, SPX, CYP4F3, ACE2, CLEC3B, LUZP1, HSPB8, RNF32, CHRNB2, POU2AF1, CTXN3, CHRM2, SLC27A6, RPS6KA6, ECRG4, OGDH, MEP1B, AP4S1, F2, ABCA13, GALNT2, KIT, MAST3, TLR8, LIMS2, LUM, PCSK4, JMY, DENND2D, SPATA46, THUMPD1, CSMD1, NLRC5, TAF7L, STMN2, FAM110D, FBXO32, LAD1, HSBP1L1, TMOD2, CD53, GRPEL2, BPI, RAB6B, POSTN, ADIRF, DCLK1, NKAIN3, ECM2, CATSPER4, GUCY1A1, CRHBP, VIT, HRH1, ABCD2, NSD2, CNTNAP2, PPL, SLCO1A2, PTCH2, CNRIP1, GPR39, C7, DNAJB7, ILDR2, MCIDAS, PCSK5, SYT14, ANO9, VPS37B, DDIT4L, CLEC12A, FAM124A, NXPH1, CCDC107, C8B, MEIS2, ABI3BP, PGCKA1, SYT11, TNF, ESPN, CD86, OTOP2
Column: 12866_2023_3011_MOESM1_ESM.xlsx-Supplementary_Table_6-Unnamed_2
Caption: weight, backfat thickness, and high-density lipoprotein cholesterol (HDL-C) levels in the blood serum (Fig. **1**)  Additional file 1: Supplementary Table 1. Phenotype. Supplementary Table 2. Two Sample Group t Test. Supplementary Table 3. Alpha diversity. Supplementary Table 4. LEfSe(Line Discriminant Analysis (LDA) Effect Size. Supplementary Table 5. The basic statistics of mRNA-seq data. Supplementary Table 6. high-fatness and low-fatness differentially expressed genes (mRNA). Supplementary Table 7. Novel LncRNA information. Supplementary Table 8. Novel-circRNA. Supplementary Table 9. Key gut tissue genes within each gut region that were significantly associated with indicators of obesity. Supplementary Table 10. Correlations of phenotype-related microorganisms with key genes. Supplementary Table 11. Estimated effect sizes from microbial linear regression models

Genes (33): CLEC4G, MBP, ADGRG2, RAB14, ABCB5, QPCT, MADD, DEDD2, C6orf132, SOX8, GNAO1, CLEC3B, S100A2, GABRA2, AMPD1, CTHRC1, WDR35, CYS1, RSPO2, C1orf35, MS4A2, PTGDS, MIOX, MEOX1, SEMA3E, PLPPR5, SYT14, DRC12, CA5B, KCNQ3, SLC9C1, SNX27, SLC1A7
Column: 12866_2023_3011_MOESM1_ESM.xlsx-Supplementary_Table_9-Supplementary_Table_9_Key_gut_tissue_genes_within_each_gut_region_that_were_significantly_associated_with_indicators_of_obesity; 12866_2023_3011_MOESM1_ESM.xlsx-Supplementary_Table_11-Supplementary_Table_11_Estimated_effect_sizes_from_microbial_linear_regression_models; 12866_2023_3011_MOESM1_ESM.xlsx-Supplementary_Table_11-Unnamed_3; 12866_2023_3011_MOESM1_ESM.xlsx-Supplementary_Table_11-Unnamed_6

Genes (70): CFAP100, CMKLR2, RFC5, ACTC1, RAB6A, SLC15A5, S100A9, ERMN, CYP11A1, NRG2, ANGPTL1, CPA2, SEC14L5, TRIM63, ELFN2, TP53BP2, TNF, RNF152, GARNL3, INHBA, CX3CR1, RHOA, PLVAP, PPARG, PRSS55, ABI3BP, UGT8, CORO2B, PGA5, FEZF1, FLVCR2, DNAJC5, KCNQ3, TNNI1, SLC25A40, LGI2, EDN3, ARHGDIG, LIPH, MYRFL, PTH1R, GDA, APOH, CTSL, CFAP251, SLC25A45, CCDC107, RBM12, HRH1, NLRP6, GABRG1, F2, NPAS2, OVOL2, PRAME, TMEM50B, CHRNB2, ENTPD8, SLFNL1, CPA1, EFNA5, SUCNR1, MAFA, SLC29A2, PBLD, SPATA46, KCNS3, SCARA5, HAPLN4, SIMC1
Column: 12866_2023_3011_MOESM1_ESM.xlsx-Supplementary_Table_9-Unnamed_5; 12866_2023_3011_MOESM1_ESM.xlsx-Supplementary_Table_10-Unnamed_6

Genes (30): GNAO1, S100A2, MBP, RAB14, DEDD2, MADD, CYS1, WDR35, PTGDS, RSPO2, SLC1A7, ADGRG2, MIOX, SEMA3E, DRC12, PLPPR5, MEOX1, SNX27, CTHRC1, SOX8, CLEC4G, SLC9C1, QPCT, GABRA2, AMPD1, CLEC3B, KCNQ3, SYT14, MS4A2, C6orf132
Column: 12866_2023_3011_MOESM1_ESM.xlsx-Supplementary_Table_10-Unnamed_1

Paper: PMC10623862
